Paper: PMC11638826 (part 1 of 2)
Source: Rummagene, which extracts columns of genes from supplementary tables. Genes are given as human symbols even where the study used another organism, and not in the table's order.

Column: mmc1.pdf-4-Amplified_region; mmc9.pdf-14-Amplified_region
Genes (5): SCN2A HBB CDKN1A HBD GAPDH

Column: mmc3.xlsx-Sheet_1-Unnamed_16
Genes (6): HBE1 HBG1 JAK2 HBG2 CAPN1 WBP2NL

Column: mmc4.xlsx-DEG_SCD_UT_vs_HD_UT-Differentially_expressed_genes_in_untreated_SCD_vs_HD_HSPCs
Genes (29): CCL17 SCML1 PRKG1 PIEZO2 RAB27B JCHAIN PTAFR CHRNA6 NPTX1 TRPC1 CYP27A1 SMAD6 SLAMF7 ZDHHC11B IGFBP4 SAMD12 EML5 HES1 LAMP5 CCDC169 MIPOL1 ADAM19 ASIC4 GOLGA8M KCNQ3 COL6A1 COL6A2 ABCA6 TFPI2

Column: mmc4.xlsx-DEG_SCD_UT_vs_HD_UT-Unnamed_6
Genes (50): BRSK2 ACKR1 FZD7 CYYR1 SDK1 MCEMP1 CARMIL2 PTPRF DLK1 SPINK2 FMOD LHFPL6 CTAG2 WHRN TMEM204 LRRN1 RGMA CSGALNACT1 ACVRL1 CRHBP PPBP VWF ABCC3 BICC1 ANGPTL6 CKAP4 TUB BPI ACRBP SIRPB1 PLEKHG4B FCER2 PF4 DDTL SOX18 KALRN TCN1 VAMP5 NLRP12 COL23A1 SPP1 F8A1 RPSA2 ELN F2RL2 CAPG MYLK SLC1A3 C5AR1 IRGM

Column: mmc4.xlsx-DEG_SCD_197_vs_HD_197-Differentially_expressed_genes_in_-197_SCD_vs_-197_HD_HSPCs
Genes (58): LAMP3 SLC15A3 MYCL ZNF366 TLR7 ASIC4 KYNU CD5 SERPINF1 CXCL16 IL4I1 LGMN ADAM19 CYP27A1 FHIP1A LILRB4 ITGB7 SYNPO COL6A2 A2M IGLON5 GJB2 SMAD6 ADAM12 PIEZO2 SPIB GPR82 NOS1 FGFBP2 LAD1 PRKG1 CCL17 AOC1 TRAF1 IRF4 IGFBP4 GOLGA8M HES1 CRLF2 RAB27B TFPI2 LAMP5 CXCL13 SLAMF7 TIPE3 PPM1J CCR7 GAS6 ALG1L2 CYP4F12 ACP5 SCAMP5 PTPRS CCL22 NRP2 NPTX1 JCHAIN SMPD3

Column: mmc4.xlsx-DEG_SCD_197_vs_HD_197-Unnamed_6
Genes (35): OLIG1 COL23A1 CRHBP CCR2 PPBP ACKR1 SOX18 RPSA2 LPL AZU1 IRGM MPO DDTL SPINK2 SIGLEC5 BPI BICC1 CXCL10 TAFA5 BRSK2 MYLK FCER2 DZIP1L CILP2 F13A1 CYYR1 TCN1 SLC1A3 SIRPB1 TUB DLK1 PF4 F8A1 SDK1 EMP1

Column: mmc4.xlsx-DEG_SCD_196_vs_HD_196-Differentially_expressed_genes_in_-196_SCD_vs_-196_HD_HSPCs
Genes (118): TRHDE CD5 ASIC4 HELZ2 HEPH IGLON5 DDX60 GBP1 PLSCR1 MX1 CMPK2 LGMN JCHAIN IFI44 LY6E DTX3L EPHB2 HERC6 IRF7 ESPNL SPIB SIGLEC1 TRAF1 ISG20 A2M LAMP3 HLA-C ADAM12 CXCR3 RSAD2 CCR7 IFIT3 TFPI2 CRLF2 RTP4 USP18 EIF2AK2 OASL NR5A2 NR4A3 TNFRSF11A LAD1 CCL4L2 DHX58 ITGB7 ESR2 SHFL PARP9 NRP2 CXCL13 ETV7 XAF1 LILRB4 IDO1 SMAD6 SLFN5 SLCO5A1 OAS2 CCL2 SLC15A3 IFIT5 ZNF366 PRKG1 PARP10 IFITM1 ISG15 CCL17 PPM1J BST2 LAMP5 CIMAP1B KCNQ3 IFI44L DDX60L PTPRS CD80 SLAMF7 TMEM108 TYMP IRF4 COL6A2 MX2 RNF213 GOLGA8M SCAMP5 PARP12 OAS1 NOS1 NPTX1 SYNPO KLHDC7B BICDL1 SAMD9L TMEM176A PAX5 IFIT1 GPR157 STAT1 KIF5A FGFBP2 HERC5 PNOC EPSTI1 IFIH1 SAMD9 ADAM19 IFI35 IFI6 CYP27A1 CCL22 HES1 OAS3 IFIT2 IL4I1 PIEZO2 GJB2 SP110 RAB27B

Column: mmc4.xlsx-DEG_SCD_196_vs_HD_196-Unnamed_6
Genes (58): ACKR1 DZIP1L PNMA3 CEACAM4 CCR2 SPINK2 BRSK2 COL23A1 IRGM MPO NLRP12 AZU1 UMODL1 STOX2 PLPPR3 SERPINB10 TRH DLK1 CTAG2 SLC2A5 BICC1 RPSA2 ANGPTL6 TAFA5 TUB CLMB CA8 SDK1 SLC1A3 NANOS1 IL5RA MYLK MS4A3 KCNE5 SIGLEC5 LRRN1 TMEM236 FCGR2C BPI SIRPB1 OLIG1 F13A1 F8A1 C10orf105 CD8B LHFPL6 HEXIM2 KRT86 CRHBP TCN1 NR1I2 SPNS3 UGT3A2 DDTL TMEM52B CYYR1 PRRT4 RNASE3

Column: mmc4.xlsx-DEG_SCD_AAVS1_vs_HD_AAVS1-Differentially_expressed_genes_in_AAVS1_SCD_vs_AAVS1_HD_HSPCs
Genes (61): NUTM2A ESR2 AQP10 LGMN ARG2 MYCL CCL22 TRAF1 ITGB7 HEPH PIEZO2 RAB27B RSAD2 CD5 ZNF366 PTPRS PHLDB2 ALG1L2 PPM1J NRP2 CXCL13 LDHC IRF4 SPIB SYNPO SLC15A3 ADAM12 KCNQ3 NR5A2 COL6A2 IGLON5 JCHAIN A2M SMPD3 SMAD6 SCAMP5 TFPI2 CLIP3 LAMP3 ESPNL AOC1 IGFBP4 PRKG1 ASIC4 PAX5 SLAMF7 GPR157 VSTM4 IL4I1 NPTX1 CCR7 ADAM19 GJB2 GPR82 LAMP5 BICDL1 TMEM176A NOS1 LAD1 DPYSL4 LILRB4

Column: mmc4.xlsx-DEG_SCD_AAVS1_vs_HD_AAVS1-Unnamed_6
Genes (47): CXCL10 BICC1 SPINK2 MYLK TPD52L1 BRSK2 SPNS3 ACKR1 F13A1 PLPPR3 CLCF1 SERPINB10 RPSA2 FCER2 SIGLEC5 SPP1 GPM6B RNASE3 C22orf15 TMEM236 TUB DLK1 EMP1 MFAP4 MNDA F8A1 MPO DDTL IL5RA CTAG2 BPI CRHBP SLC2A14 SOX18 HNMT AZU1 NLRP12 PF4 IRGM OLIG1 SLC2A5 CYYR1 DZIP1L CCR2 TCN1 STOX2 SLC1A3

Column: mmc5.xlsx-DEGs_HD_197_vs_HD_UT-Differentially_expressed_genes_in_HD_HSPCs_treated_with_sgRNA_-197_vs_HD_UT_HSPCs
Genes (308): ARFGEF3 FOXA3 COL6A2 COPZ2 SETBP1 TNFSF4 CCL1 LTF RND1 LIMCH1 SEPTIN10 HBE1 CH25H FBLN1 TNFAIP3 PGF LILRB1 FARP1 XIRP2 LRRN1 LYNX1 IDO1 GHRL KCNA6 GPR84 ANK3 CTSE ZNF532 DMD TRIM36 LRCH2 NRP2 PLA2G4C TBC1D9 CCDC102B CXCL3 SGK1 GDF15 ICAM1 FLT1 CMKLR1 SLC15A3 GPNMB GNAO1 SLAMF7 BTG2 OLFML2B COL27A1 TNFRSF10D TLR8 TUBAL3 VGF PTGIR IER3 ME1 CD38 CCL22 NRCAM CFAP46 ZNF415 AOC1 NFKBIZ CDH9 NPTX1 MDM2 PRDM16 NPTXR APOBEC3H TRAF1 SEZ6L2 KITLG NOTCH3 IL32 BAIAP2L1 ARHGAP24 VEPH1 MARCHF4 MDK PAPPA MRAS RELB TCF7 ZMAT3 SULT1C4 CD1A ABCC6 IGFL2 NFE2L3 CD69 ATP9A LOXHD1 BCL3 CPM LAD1 HTR7 NPTX2 GP1BA PLXNB2 FDXR TTC29 CYGB GJA1 HDX CALB1 NFKB2 RIMBP2 FXYD6 MAP1B CEP170B FMOD TGFBR3 LOXL4 C3 B3GNT3 CA1 IRF4 ZNF578 CD22 SLFN14 FEZ1 TVP23A EPHA2 COL15A1 ANTXR1 TPBG ADAMTS14 LCK INKA2 SNED1 PHLDA3 PRR5L CCR5 SRGAP1 SOWAHC TCEAL2 CYP27A1 SNX7 SLC4A11 KIAA1217 KCNQ3 ABCA6 ZG16B CXCL8 TNFRSF10B SPP1 COL6A1 DUSP15 RASGRP1 CCL4 TM4SF1 MMP9 CXCL2 INHBA NCCRP1 ADGRB2 TSPAN11 RGS1 SIGLEC5 CDKN1A HS3ST1 MUC5AC PTGS2 LRRC4B PTCH1 SERPINE1 TRPC1 HLA-DQA2 ETV7 EDA2R CD80 HSD17B14 LYPD6B BIRC3 GPR82 FAS FLNC DDR1 KLHDC7B GBP4 MDGA2 KRT79 ZC3H12A CELA2B JUN JAM2 DRAXIN SGSH CRLF2 CHI3L2 SYNPO MTUS1 NT5E CD177 TNFRSF9 NCOR2 INSL3 S100A9 CRHBP ASTN2 FMN1 SLCO2B1 RTN1 SDC1 TNFAIP6 CCR7 HLA-DOA CD70 CCL3 SLC16A9 AK5 CSPG4 C5AR1 TMEM176B TMEM176A ARNT2 EBI3 MSC DUOX2 P4HA2 HBG1 PRKG1 PROCR F5 GAL3ST4 GDF11 MS4A1 SULF2 GSAP RASAL1 GJC1 DRD2 ADAMDEC1 TNFSF9 ABCA1 CCL3L1 KIF1A HLA-DQA1 COL9A2 PREX2 GSDME ICOS CD5 SLAMF8 PLA2G7 TIGAR CCL2 CCL4L2 CELA2A GEM TAMALIN LAG3 SAMD4A LPL MARCKS PLK2 CNTNAP1 RPS27L ANKRD18B ASB2 WHRN SH3BP5 CXCL10 EGR3 EBF4 CCL5 LACC1 CFP SGIP1 ERMN MS4A7 NR4A3 LAMP3 IL4I1 SCN4B SPATA18 PPP1R16B CD14 ITGA3 OPTN MAFB SIGLEC14 SLC2A6 IFI44L GZMB ACTA2 DEPP1 CD207 CEACAM1 RRAD VNN1 OLIG1 B4GALNT1 NID1 A2M BCL6B MX1 FCN1 TP53INP1 MYO6 SYTL2 RASGRF1 DUSP4 POU2F2 PTPRN GBP5 CSRP2 NECTIN4 COL5A1

Column: mmc5.xlsx-DEGs_HD_197_vs_HD_UT-Unnamed_6
Genes (43): HBA1 COL18A1 ESPN KIF26A PRG3 GYPE TMEM72 CEACAM6 KRT13 BPI DYSF IGLL1 SLPI MZB1 HBA2 CES1 PNMT ELFN1 EPX UGT3A2 SLC47A1 GAL MFAP4 CDH1 FAM178B GYPB DES HBB ACSBG1 TUBB2B A4GALT VCAN ATP1B2 PRTN3 KCNH1 CEBPE LTBP2 HBD PID1 ADD2 TLCD4 CABP7 PKLR

Column: mmc5.xlsx-DEGs_HD_196_vs_HD_UT-Differentially_expressed_genes_in_HD_HSPCs_treated_with_sgRNA_-196_vs_HD_UT_HSPCs
Genes (281): CCL3L1 RND1 PLA2G7 RTP4 SLC2A6 TGFBR3 SLAMF7 CXCL2 CBLN3 NR4A3 COL9A2 DEPP1 GSDME PTPRN XIRP2 EBI3 MMP9 CD22 NFKB2 LIMCH1 NPTX2 MX1 KLHDC7B MAP1B CH25H TMEM176B SNED1 CEACAM1 SIGLEC5 CEP170B CD1A AOC1 CLECL1 NT5E GHRL PTGIR CRHBP TNFAIP3 ME1 F5 CCL5 BCL3 LOXHD1 FOXA3 CFP A2M GSAP FMN1 NRCAM LAMP3 NFKBIA AK5 INHBA TRAF1 HLA-DQB2 FBLN1 SPP1 NPTX1 ARFGEF3 HTR7 OLIG1 DUOX2 KISS1R OTOF IFI44L ZNF532 HDX NCCRP1 LYNX1 FEZ1 SLC35G2 EDA2R CTSE COL27A1 ASB2 PARM1 ICOS EBF4 PLXNB2 GNAO1 JAM2 P4HA2 LAG3 GBP4 SERPINE1 VNN2 DMD HBG1 SLCO2B1 ABCA1 MSC TTC29 CD177 SPATA18 BTG2 IGFL2 HLA-DQA1 RASGRF1 ARNT2 POU2F2 PTGS2 GPR82 TNFRSF9 DRD2 SGIP1 CXCL8 WHRN SEPTIN10 LACC1 BCL6B TUBAL3 RASGRP1 TMPRSS13 CCR5 PRF1 ETV7 PREX2 TNFRSF10B TNFSF4 HSD17B14 CFAP46 C5AR1 PLK2 ACTA2 PROCR ITGA3 HLA-DQA2 TNFAIP6 FLNC MDM2 VNN1 MARCHF4 B3GNT3 CCL3 EPHA2 C3 SELP KITLG SETBP1 ABHD12B SGK1 LRRC25 LAD1 NOD2 ADAMTS14 FCN1 COL5A1 BAIAP2L1 HS3ST1 MARCHF1 ICAM1 CD70 ABCA6 GDF15 NOTCH3 FXYD6 KCNE5 NFKBIZ ANKRD18B TNFRSF10D LCK TSPAN11 APOBEC3H DUSP15 CNTNAP1 SLC15A3 CDKN1A JPH4 IRF4 EGR3 TRIM36 PLA2G4C CD80 CCL1 CYP27A1 TLR8 CDH9 ABCC6 MS4A7 S100A9 OLFML2B TMEM176A SDC1 REEP2 COL6A1 IL32 NECTIN4 SAMD4A S100A8 SOWAHC CD38 TP53INP1 COL6A2 INKA2 GPNMB KCNA6 TNFRSF10C DRAXIN FAT1 OPTN VEPH1 PCGF2 ZG16B DDR1 LRRN1 MMP19 CCR7 MUC5AC LILRB1 TBC1D9 KIF1A COL2A1 TGM5 GZMB CHI3L2 CELA2B CCL2 FAS TVP23A LOXL4 SLFN14 ASTN2 SGSH PHLDA3 CACNA1C CYGB PRKG1 ARHGAP24 NPTXR NID1 ZMAT3 RELB NRP2 KIAA1217 SCN4B IDO1 FDXR TNFSF9 GDF11 CCL22 CD207 IER3 CXCL16 MDK ADAMDEC1 TIGAR DUSP4 TAMALIN ADGRB2 SAMD14 SLC4A11 CRLF2 LPAR3 CALB1 SULF2 CSPG4 MDGA2 SIGLEC14 APOE MS4A1 COPZ2 ZC3H12A SYTL2 PGF LAMP5 IL4I1 CELA2A FLT1 PRDM16 CXCL10 LYPD6B HLA-DOA CXCL3 HBE1 RRAD RIMBP2 BIRC3 DDIT4 NFE2L3 GJC1 CD274

Column: mmc5.xlsx-DEGs_HD_196_vs_HD_UT-Unnamed_6
Genes (28): GYPB TLCD4 MFAP4 PNMT HBA1 KIF26A ATP1B2 UGT3A2 HBD GDF10 CABP7 PRTN3 EPB41L4A CEACAM6 HBB A4GALT EPX SLPI BPI PRG3 HBA2 IGLL1 GYPE DES TUBB2B HBQ1 DYSF CEBPE

Column: mmc5.xlsx-DEGs_HD_AAVS1_vs_HD_UT-Differentially_expressed_genes_in_HD_HSPCs_treated_with_sgRNAAAVS1_vs_HD_UT_HSPCs
Genes (396): IRF4 COPZ2 FCMR FCN1 CYP27A1 PREX2 ANO9 CD70 BAIAP2L1 ARHGAP24 TNFAIP3 PCGF2 VNN2 HLA-DQA1 NFE2L3 MYL9 ITGB5 BTG2 TPSB2 NOTCH3 IFI44L LYNX1 PSD RASAL1 SGK1 EGR3 ADAMDEC1 CEACAM1 FOXA3 CDKN1A PLXNB2 HS3ST1 REEP2 HLA-DQB2 FDXR SESN1 SYNE2 DDB2 COL6A2 FEZ1 BCL3 VEPH1 PRR5L IL21R ME1 CD69 RELB PRF1 OLIG1 NCCRP1 COL6A1 ZMAT3 ALPK3 MDM2 ROR2 IL4I1 RAPGEF3 SDC1 SLC4A11 PROCR CXCL16 OLFML2B TRIM10 SESN2 CFP TXLNB EDA2R PTPRN HDX TP73 CYSRT1 LOXHD1 GJA5 ADAMTS14 NR4A3 RASD1 GSDME MOCOS CCL3 LRP1 SEPTIN10 FLT1 AOC1 PTGS2 SETBP1 GPR84 CELA2A TGFBR3 TNFSF9 COL9A2 ZC3H12A PHLDA1 MARCHF4 LTF NPTX2 HSD17B14 CD177 SLAMF7 FLNC BCL6B PRKG1 TIGAR ZG16B TNFRSF10B CALB1 G0S2 IRAK2 CCL1 LAD1 CXCL8 CXCL10 CD207 CDH9 MYO6 PLXNA2 TNFSF4 DDR1 GP1BA ADAM8 CA1 RGS1 AGRN GASK1B SGIP1 SAMD14 LAMP5 PHLDA3 MYO1E CCL22 MS4A1 MDGA2 MAP1B SELP SLAMF8 SIGLEC14 GJC1 GBP5 FXYD6 MMP19 DNM3 TVP23A MTUS1 ICAM1 FGD5 CCDC42 COL15A1 ZNF578 PRDM1 SERPINE1 TMEM179 IER3 FMOD GBP2 SRGAP1 MMP9 INHBA SLFN14 TNFRSF10D NID1 GHRL TP53INP1 SGSH GLIS2 MAML2 SAMD4A IL10RA FMN1 CBLN3 DMD NECTIN4 ALDH1A2 TMPRSS13 MX1 RSPH1 OTOF KCNE5 WHRN TTC29 SCN4B CEP170B TGFB1I1 DCHS1 CXCL3 CYTH4 B4GALNT1 CYGB FAM131B GBP4 SNX7 SYNPO B4GALNT4 SIGLEC5 SEZ6L2 VNN1 DENND2D SCHIP1 CPM NFKBIZ BBC3 ASTN2 S100A9 KCNA6 CCDC102B PPP1R16B VWCE DUOX2 CNTNAP1 APOBEC3H SLCO2B1 COL5A1 EPHA2 SPATA18 KIAA1217 P4HA2 PTGIR SECTM1 INKA2 SDC4 IDO1 MDK SEPTIN4 TMEM176B ACTA2 PXDC1 NPTXR GEM TAMALIN SPP1 ZNF415 CRHBP RND1 CSPG4 PADI4 GZMB MAFB LYPD6B DRAXIN CD14 CCL4 ABCA1 RASGRF1 ITGA9 ASB2 TSPAN11 SULF2 TCEAL2 CH25H NOD2 ABCC6 PLA2G7 PGF LRRC4B HLA-DOA DEPP1 PTPRO ATP9A NT5E PLK2 CCR5 TBC1D9 TRAF1 DRD2 RRAD RASA4 ARFGEF3 ARHGEF25 GPR82 LIMCH1 UMODL1 CCL5 DUSP4 GAL3ST4 NPTX1 B3GNT3 SOWAHC LOXL4 TM4SF1 CD1A CD38 SH3BP5 ETV7 ANKRD18B RIC3 AK5 ADGRB2 ARMC12 CCR7 CHI3L2 ICOS JPH4 IL32 FBLN1 ATF3 CFAP46 ITGAX GNAO1 ANTXR1 SULT1C4 SLC2A6 CCL4L2 LILRB1 KISS1R TRIM36 F5 TGM5 KIF1A PCDH12 EBF4 HLA-DQA2 DNAH6 OPTN RPS27L CELA2B POU2F2 MS4A7 SLC15A3 KLHDC7B APOE JUN S100B IGFL2 CCL17 CACNA1C LILRB2 JAM2 NRP2 PLA2G4C LAMP3 LRRC25 ABCA10 GPNMB ABCA6 LPL TNFRSF9 LRRC2 CD5 A2M PDE11A CD80 PRDM16 RIMBP2 LAG3 FAS RASGRP1 NCOR2 CD274 PARD3B COL2A1 PAK6 NRCAM BIRC3 MUC5AC TLR8 C3 MYCT1 DDIT4 XIRP2 NFKBIA MSC GDF15 TNFRSF10C DTX3 FAT1 MAPK11 EBI3 PADI3 CTSE TUBAL3 CXCL2 ARNT2 KITLG CDHR1 DUSP15 TRIM22 SYTL2 TMEM176A CD22 NFKB2 HTR7 CCL3L1 CSRP2 HCK GJA1 ITGA3 CRLF2 RTN1 TNFAIP6 GSAP MS4A14 CCL2 CMKLR1 GDF11 C5AR1 PLAAT3 KRT79 INSL3

Column: mmc5.xlsx-DEGs_HD_AAVS1_vs_HD_UT-Unnamed_6
Genes (50): LTBP2 CXADR GYPB ACSBG1 SLC47A1 GJB2 IGLL1 KRT13 F13A1 H2AC17 PID1 MZB1 A4GALT TLCD4 EPX ACTL8 BPI WSCD2 EPB41L4A CEBPE ESPN F3 CEACAM6 CDH1 DES GAL PRTN3 KCNH1 GDF10 DYSF SLC14A1 ELANE HBA1 CD24 ADD2 SLPI MFAP4 GYPE ELFN1 KIF26A PNMT PRRT4 TMEM238 PRG3 CABP7 SPNS3 GXYLT2 HBA2 ATP1B2 UGT3A2

Column: mmc6.xlsx-DEGs_SCD_197_vs_SCD_UT-Differentially_expressed_genes_in_SCD_HSPCs_treated_with_sgRNA_-197_vs_SCD_UT_HSPCs
Genes (448): PTPRO ZG16B CEACAM1 INHBA TNFRSF18 LAMP3 VWF CLEC7A DEPP1 B3GNT3 ZNF366 SPP1 PPM1J CD5 CAVIN3 TGFBR3 NOTCH3 TMEM200A S100A16 JPH4 ZNF135 PTGS2 SGK1 ECM1 ICOS SYNPO2 VWCE FGFBP2 MAPK11 LYPD6B CTSH CCL3 LRRC4B PTPRS CELA2A WHRN RGS1 CYP1A1 CRABP1 C3 HLA-F GPNMB MYCL KCNA6 RAMP1 CYYR1 CXCL13 MPZL2 FBLN1 SCN4B S100A9 CCR7 LTB NRP1 MDK TNFRSF10B CXCL2 KRT79 PSD MAP3K14 JAM2 LILRB1 DUSP15 GSDME CCL17 CD70 LCK KITLG SAMD4A ABCG1 IL32 PTCH1 CHI3L2 CRLF2 CXCR3 EFS GDF15 TMCC3 MSC GBP5 TMEM176A MMP14 SELP CDCP1 ADAM19 TUBAL3 GZMB SYT3 CEP170B GLIS2 SCN1B TLR7 IER3 MT1E RASGRP1 HMOX1 GBP4 ASB2 CD14 CCL2 CALCRL MMP19 OSBPL6 TNFRSF9 CCL4 OLFML2B COL2A1 KCNE5 FCMR CHI3L1 ICAM1 TSPAN9 TTC29 SLAMF7 HLA-DQA1 BCL2A1 EBF4 ABCA1 RASGRF1 SYNPO S100B TIGAR IRAK2 NTS CD38 CCDC102B PPP1R16B FARP1 MOCOS CD180 VNN1 FAM131B CYP27A1 TNK1 SMPD3 CD22 TMEM176B ANK3 TNFSF4 ITGB5 NID1 CCL22 DDR1 SLC2A6 CD207 CELA2B NOS1 SLFN14 SERPINE1 MDM2 PTGIR GHRL PCSK1N TMPRSS13 KIF5C RHOC FLT1 DUSP4 PAPPA CRHBP PLA2G4C PTPRN MTUS1 NES SPIB PRR5L SETBP1 TNFRSF4 A2M SEZ6L2 RGMA SYDE1 TCEAL2 TPSD1 COL15A1 HBE1 CDKN1A SLC15A3 MS4A7 FCN1 EDA2R TVP23A RASSF4 NPTXR LOXHD1 ADGRB2 MT2A ACE DUOX2 SIGLEC14 CCL1 NR4A1 GJB2 MAP2 RASAL1 F5 IL21R CXCL10 AQP2 GNAO1 RTN1 SLC7A7 SNED1 COL9A2 CXCL8 PNOC BTG2 CD274 MAFB IL7R LILRB4 APOBEC3H IDO1 LRRC43 TNFRSF11A CXCL3 HSD17B14 GJA1 ZNF415 LAMP5 GJA5 BICDL1 TCF7 EGR1 MUC5AC JCHAIN TNF CYP4F22 ACTA2 TM4SF1 MYOF PLAAT3 CASKIN1 CXCL16 PCGF2 LOXL4 ADAM12 TFPI2 FGD5 SPATA18 RPS27L HTR7 BCL6B MYL9 PCDH12 IRF4 FMOD RAB3B PDGFA CCL4L2 NRP2 TNFSF9 BBC3 SLCO2B1 SULF2 ANO9 IL12RB1 MAFF GDF11 TP53INP1 COL6A1 NT5E RHOB TPBG LAD1 DRD2 FLNC THBS1 CYGB GPR82 IL10RA BMP6 LSR DNM3 SGSH NR4A3 CD1A LRRC25 GNGT2 BMF TPSG1 NCOR2 JAK3 NFKBIZ PXDC1 PHLDA3 EPB41L1 ITGA3 GPR68 CYRIA SLC4A11 TSPAN11 INKA2 VGF DPYSL4 VEPH1 COL5A1 CD69 EPHB3 AK5 DDIT4 ITGA9 SH3BP5 PLK2 SEPTIN10 NCCRP1 MYOM1 ATF3 ANTXR1 ADAM8 CYTH4 TMEM51 MMP9 CMKLR1 TYMP ZNF532 MS4A1 HGD TNFAIP3 COL6A3 COPZ2 NRCAM KIF1A PGF PARM1 HPSE NPTX1 OPTN ARHGAP24 ETV7 RASGRP3 MVP FEZ1 CD9 GPR157 FDXR SLC1A6 ANKRD18B PLXNB2 PRDM16 SH2D2A LIMCH1 JUN FAS MPL NR4A2 IRGM TNFRSF10D EPHA2 LRRN1 ZNF578 KLF2 TNFRSF10C WNT11 SLC41A2 PLXNB3 ZC3H12A FGD2 PTPRU KLHDC7B MMP25 TAMALIN SAMD14 SLAMF8 ADGRE3 C5AR1 NFKB2 CFP IGLON5 RASD1 LYNX1 GJC1 MAP1B SDC1 TLR8 ADAMDEC1 ADAMTS14 MARCHF4 GPR84 BIRC3 SEPTIN4 GLS2 AOC1 HCK ICOSLG CSPG4 CH25H FOXA3 CCL3L1 NNAT IL4I1 SPOCK2 CALB1 FAT4 ID2 PROCR ARNT2 SECTM1 GBP2 SGIP1 TCEAL5 NFKBIA FXYD6 ASTN2 LGMN TMEM158 NFE2L3 TBC1D9 EGR3 TMEM179 CD80 HS3ST1 CSRP2 TNFAIP6 CD177 GEM CPM INSL3 RRAD B4GALNT1 SPOCK1 PLA2R1 RELB KISS1R PAX5 BAIAP2L1 SOWAHC TRAF1 BCL3 TP73 EBI3 POU2F2 ACVRL1 COL6A2 PLA2G7 GP1BA NPTX2 NECTIN4 CPNE5 DMD ZMAT3 ME1 SLCO5A1 KCNH3 P4HA2 PARD3B LAG3 ABCC3

Column: mmc6.xlsx-DEGs_SCD_197_vs_SCD_UT-Unnamed_6
Genes (63): HBD CEACAM6 GXYLT2 NRG4 A4GALT GYPE TSPOAP1 P2RY2 CXADR BPI PKLR SH3TC2 UGT3A2 SPNS3 ZDHHC19 SLC4A1 SLC14A1 EPB42 ACSBG1 ELANE HBA2 SPMIP5 SNX22 SLPI CEBPE EPCAM AHSP RAB3IL1 MFAP4 RNASE1 DYSF TRIM29 SLC47A1 JPH1 F13A1 RNF43 PRG2 ADD2 KIF26A LTBP2 GDF10 BHLHA15 YBX2 PNMT GPT ESPN HBA1 EPX ALAS2 DES TLCD4 WSCD2 CD24 HBB FAM178B ATP1B2 PRTN3 IGLL1 KRT13 MPO KCNH1 PRG3 MZB1

Column: mmc6.xlsx-DEGs_SCD_196_vs_SCD_UT-Differentially_expressed_genes_in_SCD_HSPCs_treated_with_sgRNA_-196_vs_SCD_UT_HSPCs
Genes (533): KISS1R NTS TNFAIP3 CD207 FAS RSAD2 TNFSF10 OPTN MX2 CCDC102B IRF4 ADAM19 GDF11 PARP10 DDR1 EPS8L2 PAK6 MARCHF4 TLR8 TMEM179 DMD SYNPO2 DUOX2 PARP9 ANTXR1 IFIT2 VNN2 RTP4 LIMCH1 HLA-DQA1 KMO FGFBP2 ZNF366 TNFRSF10B TRIM69 CPM HFE COL6A3 DNM3 BTG2 GNGT2 TCF7 EPSTI1 CH25H USP18 BAIAP2L1 CREB3L1 MPL ACVRL1 BICDL1 SYDE1 STAT1 JUN CCL1 PARP14 CYP4F22 S100A9 TAP1 CELA2A B4GALNT1 GBP5 SDC1 LSR SEZ6L2 NFKBIZ ADAMDEC1 MMP25 JAK3 TNFSF9 DEPP1 NFKB2 TNFRSF10D MVP TRIM22 CD274 CD22 RASGRF1 IFIT1 IL7R ZNF135 AXL TRAF1 PLA2G4C CCL4 GHRL AGRN GPNMB LAD1 KITLG SCN4B NR4A1 COL15A1 CXCL10 GNAO1 POU2F2 TNFRSF9 LPAR1 PCLO LAX1 KIAA1217 NOTCH3 HTR7 CHI3L1 LILRB2 HCK CYGB PLA2R1 COL6A2 CYYR1 IFIT3 SLAMF8 CHI3L2 CD180 SEPTIN10 ARMCX2 TMEM200A BIRC3 PARP12 PHLDA3 TIGAR NPTX2 RIN2 HSD17B14 OTOF COL9A2 ADM2 NOS1 CD5 IL4I1 GPR82 ZNF532 TP53INP1 CCL2 LAG3 LRRC25 NES CCL17 SPP1 TCEAL2 APOBEC3H RAPGEF3 TPBG SH2D2A CXCL3 CEP170B PCDH12 PCGF2 SLCO5A1 CTSH RRAD MOCOS SH3BP5 RASSF4 CROT PTPRN2 TGFBR3 OAS1 BCL2A1 CD80 PLA2G7 SYNPO ARHGAP24 CYP27A1 SPATA18 DUSP4 COL2A1 CAVIN3 ME1 PTGS2 RAB30 CRLF2 RPS27L CXCR3 IER3 ABCA1 TAMALIN TCEAL5 NCF1 PDE11A ABCC3 RGL1 PLK2 PLXNB3 PTPRN DHX58 CXCL8 LOXHD1 ITGA9 HLA-C TFPI2 VWF PTPRS COL6A1 INSL3 CCL22 SAMD4A RASD1 GBP2 FAT4 CALB1 ICOS IFITM1 GJA5 ID2 NRCAM NCOR2 TNF DDO RAMP1 SAMD9L SIGLEC14 JCHAIN GBP1 TNFRSF10C KLHDC7B LRRN1 MYOF PRDM16 BMP6 CCR5 OAS2 ADGRB2 ATF3 SGK1 RGS16 HPSE LYNX1 TYMP GEM IFI44L RIMBP2 SLC15A3 CD14 MDK CDH9 FXYD6 KLF2 HBE1 NRP2 IRAK2 NR4A2 SULF2 IL21R CD69 ADGRE3 TMEM51 MAFB NCCRP1 TMEM176A SYTL2 IL18RAP SNX7 EGR1 CSPG4 TNFRSF11A HELZ2 MTUS1 PSD CARNS1 EDA2R C3 PLAAT3 WNT10B CLEC7A MYO1E ADAM12 PLAAT4 FDXR DDIT4 PLXNB2 MX1 CCR7 P4HA2 GZMB SGSH H2AC6 PCSK1N HGD EGR3 MAP1B B3GNT3 SELP CD9 ARNT2 KCNA6 PAPPA GLS2 RAP1GAP SLFN5 PRF1 ZNF727 PAX5 ADAMTS14 CELA2B SETBP1 HMOX1 MDGA2 EGR2 PROCR ATP10A TPSG1 COPZ2 CD70 ISG15 FAM131B HLA-B IFIT5 SGIP1 FLT1 EIF2AK2 IFI6 PXDC1 CXCL16 C5AR1 GJA1 SCHIP1 IFITM3 RASGRP1 IGLON5 CYP1A1 NECTIN4 ECM1 JPH4 IFIH1 WHRN ZG16B SLC4A11 PLSCR1 SERPINE1 COL5A1 AQP2 AK5 FGD5 TMPRSS13 EPHB2 EBF4 MUC5AC MMP14 ACE MS4A7 LCK XAF1 APOL1 LOXL4 PDGFA GPR157 IL12RB1 NPTX1 RAB3B RGMA MMP19 KRT79 ASB2 TSPAN11 MSC GPR84 BBC3 IDO1 TTC29 MYOM1 VNN1 EFCC1 ABCG1 LGALS3BP OAS3 OSBPL6 ACTA2 RHOB SIGLEC1 TMEM54 PNOC A2M ITGA3 TUBAL3 SP110 DDB2 MYL9 CDKN1A TM4SF1 TMEM176B COXFA4L2 SLC1A6 RSPH1 ARHGEF16 ASTN2 ZC3H12A FCMR CRHBP MYO1A GJC1 SLCO2B1 CDCP1 CCL4L2 EPHA2 ABCC6 SPOCK1 VWCE CCL3L1 SLC41A2 SAMD9 CXCL13 CXCL2 WNT11 LAMP3 IFI35 KIF1A MDM2 IFI44 RIGI PTPRU LYPD6B SEPTIN4 NR4A3 HLA-F G0S2 MT2A SESN2 INHBA INKA2 BCL3 ZNF415 THBS1 MCOLN2 SLAMF7 TMCC3 VEPH1 SLFN14 CALCRL ICAM1 MMP9 GP1BA NPTXR FOXA3 OLFML2B PTCH1 CLECL1 CD177 HDX PPP1R16B MAP3K14 SYT3 TBC1D9 SECTM1 DPYSL4 HERC5 RGS1 TVP23A LY6E MAPK11 LRRC4B EPB41L1 FGD2 EBI3 PRRG1 CYSRT1 ETV7 TP73 IRF7 IL10RA SHFL RELB RASAL1 NOD2 NRP1 DRD2 TMEM140 TNFAIP6 GBP4 AOC1 LILRB4 EFS DUSP15 TNFSF4 RTN1 PGF FBLN1 PADI4 CD38 SPIB FMOD CEACAM1 SPOCK2 CCL5 BST2 ZMAT3 SLC2A6 IFI16 PTPRO RNF213 PRR5L CSRP2 CFP PTGIR OASL F5 SLC7A7 MFAP2 CD101 LAMP5 GDF15 MAP2 DTX3L APOL3 CYRIA MS4A14 CIMAP1B CCL3 CD40 DDX60L HERC6 HS3ST1 KIF5C MS4A1 ANKRD18B IL32 CSGALNACT1 SOWAHC SAMD14 VGF MAPRE3 BMF FAT1 FEZ1 ANO9 ARG2 LILRB1 DDX60 MT1E CDHR1 FLNC GJB2 NT5E RASGRP3

Column: mmc6.xlsx-DEGs_SCD_196_vs_SCD_UT-Unnamed_6
Genes (77): ALAS2 HBB TNFRSF19 BPI AHSP PKLR RNASE1 HBD CD1C SH3TC2 MTARC1 CXADR SLC10A4 FAM178B TRH HBA2 IRF6 DES MPO TRIM29 GDF10 TSPOAP1 TNXB GYPB TLCD4 SPMIP5 GXYLT2 KIF26A SPTBN2 SLC14A1 KRT13 ELANE GPT ZDHHC11B CLMB PRRT4 ACSBG1 MZB1 SLC4A1 YBX2 SPNS3 ZDHHC19 A4GALT F13A1 LTBP2 P2RY2 ATP1B2 GYPE TUBB2B ADD2 IGLL1 DYSF ST6GALNAC1 PRG2 PRTN3 SNX22 COL18A1 CEACAM6 PNMT SELENBP1 MFAP4 WSCD2 GAL EPX EPCAM SLPI PRG3 JPH1 SLC47A1 SERPINB10 HBA1 UGT3A2 ESPN RNF43 NRG4 CEBPE RAB3IL1
